Paper: PMC7432594 (part 2 of 4)
Source: Rummagene, which extracts columns of genes from supplementary tables. Genes are given as human symbols even where the study used another organism, and not in the table's order.

Column: JCSM-11-947-s009.xlsx-Table_S4-Unnamed_2
Genes (437): ABCG1, ABHD10, ACAN, ACE, ACP2, ACVR1, ADA2, ADAM10, ADAM12, ADAM8, ADAM9, ADAMDEC1, ADAMTS12, ADAMTS2, ADAMTS7, ADGRA3, ADGRE5, ADGRG1, AGPS, AGR2, AGR3, AGRN, AGT, ANGEL1, ANGPT2, ANOS1, ANTXR1, AOC1, APLN, APLP2, APOC1, APOC2, APOE, APOL1, ARSB, ARSL, ASPN, ATAD5, B2M, B3GNT7, B3GNT9, B4GALNT1, B4GALNT3, BCAR1, BGN, BMP2, BMP8A, BMP8B, BSG, BTN3A2, C11orf24, C1QA, C1QB, C1QC, C1orf198, C2, C2orf69, CA9, CALU, CANX, CCL18, CCL20, CCL28, CCL3, CCL4, CCL4L2, CCL5, CCN4, CD14, CD164, CD276, CD4, CD7, CD86, CDC45, CDH11, CDKN2A, CFB, CHN1, CHPF, CHPF2, CHRNA5, CHST1, CHST11, CHSY1, CIAO2A, CKLF, CNPY3, CNTNAP2, COCH, COL10A1, COL11A1, COL12A1, COL15A1, COL1A1, COL1A2, COL3A1, COL4A1, COL4A2, COL4A5, COL5A1, COL5A2, COL6A3, COL8A1, COL9A2, CPXM1, CREG2, CSF3, CST1, CST2, CTBS, CTHRC1, CTSA, CTSC, CTSE, CTSH, CTSL, CTSO, CTSS, CTSV, CTSZ, CXADR, CXCL1, CXCL10, CXCL11, CXCL13, CXCL2, CXCL3, CXCL5, CXCL6, CXCL8, CXCL9, CYP20A1, CYP2S1, DAG1, DDIAS, DKK1, DMBT1, DNAJC3, DNASE2, DSG2, EDEM3, EDIL3, EIF2AK1, ELAPOR1, EMC1, EMILIN2, EPCAM, EPHB2, ERAP1, ERAP2, ERFE, ERN2, ESM1, F2R, F5, FABP6, FAP, FAT1, FCGR3A, FGFR4, FGFRL1, FKBP10, FKBP11, FKBP14, FKBP7, FKBP9, FLT1, FN1, FNDC1, FOXRED2, FSTL1, FUCA1, FUCA2, FURIN, GAL, GALC, GALNT10, GALNT2, GALNT6, GANAB, GCSH, GDF11, GDF15, GGH, GLA, GLB1, GLG1, GLIPR1, GLIS3, GLS, GNLY, GNS, GOLM1, GREM1, GTPBP10, GXYLT2, GZMB, HEPH, HEXA, HEXB, HIBADH, HLA-A, HLA-C, HLA-DPA1, HLA-DQA1, HLA-DQB1, HS2ST1, HSD17B11, HSP90B1, HSPA13, HSPA5, HTRA3, HYOU1, ICAM1, IFI30, IGF2, IGFBP3, IGFBP7, IL24, IL2RB, IL32, IL4I1, IL6, IL7R, INHBA, IPO9, ISLR, ITGA4, ITGB1, ITGB2, KCNN4, KDSR, KLHL11, LAMA3, LAMB3, LAMC1, LAMC2, LAMP3, LGALS3BP, LIF, LINGO1, LIPA, LIPG, LOX, LOXL1, LOXL2, LRFN4, LSR, LST1, LTBP1, LUM, LY6E, LY96, LYPD6, LYPD6B, LYZ, MAD1L1, MAGT1, MAN2B1, MBNL1, MDK, MELTF, MEST, MET, MEX3C, MFAP2, MGA, MIA3, MIER1, MINPP1, MLEC, MLXIP, MMP1, MMP10, MMP11, MMP12, MMP13, MMP3, MMP7, MMP9, MPZL1, MTHFD2, MUC13, MUC3A, MXRA5, NCSTN, NDUFB5, NELL2, NFE2L1, NFE2L3, NICOL1, NID2, NKG7, NMB, NPNT, NPW, NRG1, NRP1, NT5C3A, NT5E, NUP155, NXPE3, NXPH4, OLFM4, OLFML2A, OLFML2B, ORAI1, OSMR, P3H1, P3H4, P4HA1, PARVB, PCSK9, PDE7A, PDGFA, PDGFB, PDIA3, PDIA4, PDIA5, PDIA6, PDZD8, PGAM5, PI15, PIGK, PIGT, PIK3AP1, PLA2G10, PLA2G7, PLAT, PLAU, PLAUR, PLBD2, PLOD1, PLOD2, PLOD3, PLTP, PMEPA1, POFUT1, POSTN, PPT1, PRAP1, PRKCSH, PRNP, PROC, PROM1, PRSS21, PRSS23, PTGS2, PTHLH, PTPRJ, PVR, PXDN, PXYLP1, QTMAN, RCN1, RCN2, RCN3, REG4, REPS2, RNASE1, RNASE6, RPN2, RSF1, SAA1, SCG5, SECTM1, SEL1L, SELENON, SEMA3C, SEMA4F, SEPTIN9, SERPINA1, SERPINE1, SERPINH1, SEZ6L2, SFRP4, SLC39A10, SLC39A14, SLC39A4, SLC52A2, SMPDL3B, SPARC, SPINK1, SPOCK2, SPP1, SRGN, ST6GAL1, STC1, STC2, SULF1, SUSD1, TAPBP, TCF12, TFF1, TGFB2, TGFBI, TGFBR1, THBS1, THBS2, THY1, TIMP1, TINAGL1, TMED5, TMED7, TMED7-TICAM2, TMEM38B, TMEM52, TMEM67, TMT1B, TNC, TNFAIP6, TNFRSF11B, TNFRSF12A, TNFRSF6B, TNFSF12-TNFSF13, TPD52, TPP1, TREM1, TREM2, TRIO, TSPAN3, TWSG1, TXNDC12, TXNDC5, UGT8, ULBP3, USP14, UTP4, VCAN, VNN1, VOPP1, VSIG1, VWA1, VWA7, WFDC2, WNT2

Column: JCSM-11-947-s009.xlsx-Table_S4-Unnamed_3
Genes (581): ACAN, ACE, ACHE, ACP3, ACVR1, ADA2, ADAM10, ADAM12, ADAM17, ADAM8, ADAMDEC1, ADAMTS12, ADAMTS2, ADAMTSL5, ADGRE5, ADGRG1, ADGRG6, AGPS, AGR2, AGR3, AGRN, AGT, AIG1, ANGPT2, ANGPTL2, ANOS1, ANTXR1, AOC1, APLN, APOC1, APOC2, APOE, APOL1, ARCN1, ARSB, ARSL, ASAH1, ASPN, ATAD5, ATG5, ATP6AP2, B2M, B3GALT5, B3GNT3, B3GNT8, B4GALT5, BACE2, BCAP29, BGN, BMP1, BMP8A, BPIFB1, BTN3A2, BTN3A3, C11orf24, C1GALT1, C1QA, C1QB, C1QC, C1orf198, C1orf54, C2, C2orf69, C3, CABLES1, CALCRL, CALR, CALU, CANX, CARM1, CCDC134, CCL15, CCL18, CCL20, CCL22, CCL24, CCL3, CCL3L3, CCL4, CCL4L2, CCL5, CCN4, CD14, CD164, CD2, CD24, CD276, CD300LF, CD3D, CD4, CD44, CD48, CD5, CD55, CD68, CD7, CD79A, CD86, CDC45, CDCP1, CDH1, CDH11, CDH13, CDH17, CDHR5, CDKN2A, CEACAM5, CEACAM7, CEMIP, CES3, CFB, CFI, CGREF1, CHEK2, CHI3L1, CHN1, CHPF, CHRNA5, CHST5, CIAO2A, CKLF, CKMT1A, CKMT1B, CLDN7, CLEC11A, CMPK1, CNTNAP2, COL10A1, COL11A1, COL12A1, COL15A1, COL18A1, COL1A1, COL1A2, COL3A1, COL4A1, COL4A2, COL5A1, COL5A2, COL6A3, COL8A1, COLGALT1, COMP, CPVL, CPXM1, CPZ, CREG1, CSF2RA, CST1, CST2, CST7, CTBS, CTHRC1, CTSA, CTSB, CTSC, CTSD, CTSH, CTSK, CTSL, CTSS, CTSV, CTSZ, CXADR, CXCL1, CXCL10, CXCL11, CXCL13, CXCL14, CXCL3, CXCL5, CXCL6, CXCL8, CXCL9, CYP20A1, CYP2B6, CYP2J2, CYP2S1, CYP2W1, DAG1, DDIAS, DIO2, DIPK2A, DMBT1, DSG2, DYNLT3, E2F5, ECM1, ECM2, EDEM2, EFNA2, EFNA4, EGFL6, EHBP1, EHF, EIF2AK1, EMC1, EMILIN2, EPCAM, EPHB2, EPHB4, ERAP1, ERAP2, ERLIN1, ERO1A, ERP44, ESM1, ESRP1, F12, F2R, F5, FABP6, FAP, FAS, FAT1, FBN1, FCGR3A, FCMR, FDCSP, FGFR2, FGFR4, FJX1, FKBP10, FKBP7, FN1, FNDC1, FOXRED2, FSTL1, FUCA1, FUCA2, FXN, GABRP, GAL, GALC, GALNT6, GBA1, GDF15, GGH, GLA, GLB1, GLG1, GLIPR1, GLIS3, GLS, GLTPD2, GM2A, GNAS, GNLY, GNS, GOLM1, GPD2, GPNMB, GPX4, GPX7, GREM1, GRN, GTPBP10, GXYLT2, GZMA, GZMB, GZMH, GZMK, HABP2, HAPLN3, HEPH, HHLA2, HLA-A, HLA-C, HLA-DOA, HLA-DPA1, HLA-DQA1, HLA-DQB1, HLA-DQB2, HPSE, HS2ST1, HS3ST1, HSD17B11, HSP90B1, HSPA13, HSPA5, HTRA3, HYOU1, ICAM1, IDE, IDS, IFI30, IFNAR1, IGF2, IGFBP3, IGFBP7, IL12RB1, IL13RA1, IL15RA, IL17D, IL18BP, IL1RAP, IL1RN, IL2RB, IL32, IL4I1, IL7, ILDR1, INHBA, IPO9, ISLR, ITGA4, ITGAL, ITGAX, ITGB1, ITGB2, ITGB7, ITGBL1, KDSR, KLHL11, KLK1, KLK10, KLK6, KLK8, LAMA3, LAMB3, LAMC1, LAMC2, LAMP3, LCN2, LCORL, LFNG, LGALS3BP, LGMN, LGR4, LIF, LINGO1, LIPA, LIPG, LMAN2, LOX, LOXL1, LOXL2, LRFN4, LRP11, LSR, LST1, LTBP2, LUM, LY6E, LY86, LY96, LYZ, MAD1L1, MAGT1, MANEAL, MANSC1, MBNL1, MDK, MELTF, MEST, MET, MFAP2, MFAP3, MGST2, MIA, MIER1, MINPP1, MLEC, MLXIPL, MMP1, MMP11, MMP12, MMP14, MMP3, MMP7, MMP9, MPZL1, MR1, MSLN, MTHFD2, MUC13, MUC20, MUC3A, MUC5B, MXRA5, MYDGF, NAGA, NECTIN1, NFE2L3, NICOL1, NID2, NKG7, NME1, NMU, NOTCH3, NPC2, NPNT, NRP1, NT5C3A, NT5E, NTM, NUP155, OCLN, OLFM2, OLFM4, OLFML2A, OLFML2B, ORAI1, OSCAR, OSMR, P3H4, PCDH1, PCSK5, PCSK9, PCYOX1, PDF, PDGFRB, PDIA3, PDIA4, PDIA6, PDZD8, PECAM1, PFKP, PFN1, PGAM5, PGF, PHB1, PI3, PIGK, PIGT, PIK3AP1, PKDCC, PLA2G10, PLA2G2A, PLA2G7, PLAU, PLAUR, PLBD1, PLBD2, PLOD1, PLOD3, PMEPA1, PNP, PODNL1, POFUT1, POFUT4, POGLUT3, PON2, PPT1, PRAP1, PRKCSH, PROM1, PRSS21, PRSS22, PRSS3, PSMD1, PTK7, PTPRA, PTPRC, PTPRCAP, PTPRE, PTPRF, PVR, PXDN, PXYLP1, QPCT, RAMP2, RAPGEF5, RARRES1, RASGEF1B, RCN1, RCN2, RCN3, REG4, REPIN1, RNASE6, RNPEP, RPLP2, RPN2, RSF1, RTF1, SDC1, SECTM1, SELENON, SEMA3C, SEMA4G, SEMA5A, SERPINA1, SERPINE1, SERPINE2, SERPINH1, SEZ6L2, SFRP2, SFRP4, SFTA2, SIAE, SIGLEC10, SIGMAR1, SIRPB1, SLAMF7, SLC2A5, SLC39A10, SLC39A4, SLC39A5, SLC3A1, SLC52A2, SLPI, SMIM31, SPARC, SPINK4, SPINT1, SPINT2, SPOCK1, SPOCK2, SPP1, SRGN, ST6GAL1, ST8SIA4, STC1, STMP1, SULF1, SULF2, SUSD1, SYAP1, TAGLN2, TAPBP, TBL2, TCF12, TEDC1, TFAM, TFF3, TGFB1, TGFBI, TGFBR1, THBS2, THBS4, THOC3, THY1, TIMP1, TLCD3A, TLR3, TMED2, TMED5, TMED7, TMED7-TICAM2, TMEM119, TMEM38B, TMT1B, TNFAIP6, TNFRSF11A, TNFRSF11B, TNFRSF12A, TNFRSF1B, TNFRSF6B, TNFSF11, TNFSF12-TNFSF13, TNFSF15, TOR1B, TPD52, TPP1, TPST2, TRABD2A, TREM1, TREM2, TRIM24, TSPAN3, TWSG1, TXNDC12, TXNDC5, UBAP2, UGT8, ULBP3, USP14, UTP4, VCAN, VEGFC, VMO1, VNN1, VOPP1, VWA1, WNK1, WNT2, WNT5A, XXYLT1, ZG16B, ZNF488

Column: JCSM-11-947-s009.xlsx-Table_S4-Unnamed_4
Genes (359): A1BG, ABCG1, ACP5, ACVR1, ADAM12, ADAM8, ADAMDEC1, ADAMTS12, ADAMTS2, ADAMTS7, ADGRB2, ADM, ADPGK, AEBP1, AGRN, AGTRAP, AMTN, ANGPT2, APLN, APOC1, APOC2, APOE, APOL1, ARSI, ARTN, ASPN, B2M, B3GAT3, B3GNT4, B3GNT9, B4GALNT1, BCAM, BGN, BMP1, BMP2, BNC1, BTN3A2, C11orf24, C1QB, C1QC, C1QTNF1, C1QTNF5, C1S, C2, CA9, CALU, CCL11, CCL18, CCL20, CCL3, CCL5, CCN4, CCNL2, CD276, CD7, CDC45, CDH11, CDH13, CDKN2A, CDSN, CEACAM19, CERCAM, CHEK2, CHIT1, CHN1, CHPF, CHPF2, CHST11, CHST7, CLEC11A, CLSTN3, CNPY3, CNPY4, COL10A1, COL11A1, COL12A1, COL16A1, COL18A1, COL1A1, COL1A2, COL22A1, COL27A1, COL3A1, COL4A1, COL4A2, COL4A5, COL4A6, COL5A1, COL5A2, COL5A3, COL6A1, COL6A2, COL6A3, COL7A1, COL8A1, COL9A2, COLGALT1, CPXM1, CPZ, CREG2, CSF2, CST1, CTHRC1, CTLA4, CTSC, CTSK, CTSL, CTSV, CTSZ, CXCL10, CXCL11, CXCL13, CXCL8, CXCL9, DKK1, DKK3, DNASE2, DSE, DSG2, EDIL3, EGFL6, EMILIN1, EMILIN2, EPCAM, EPHB2, ERFE, ESM1, F2R, FABP6, FAP, FAT1, FBN1, FBN2, FCGR3A, FJX1, FKBP10, FKBP14, FKBP9, FLT1, FN1, FNDC1, FOLR3, FST, FSTL1, FSTL3, FUCA2, GALNS, GALNT10, GALNT2, GALNT6, GAST, GFPT2, GGH, GGT5, GLA, GLIPR1, GLS, GNLY, GOLM1, GPNMB, GPX7, GREM1, GSDME, GZMB, HAPLN3, HEXA, HEXB, HLA-A, HLA-C, HSP90B1, HSPG2, HTRA1, HTRA3, ICAM1, IFI30, IGFBP3, IGFBP7, IGFL2, IGSF8, IL11, IL12RB2, IL18BP, IL24, IL32, IL4I1, IL7R, INHBA, IPO9, ISLR, ITGAX, ITGB1, KIFC2, KREMEN2, LAG3, LAMA1, LAMA3, LAMA4, LAMA5, LAMB1, LAMB3, LAMC1, LAMC2, LAMP3, LARGE2, LGALS3BP, LOX, LOXL1, LOXL2, LOXL3, LRFN4, LSR, LTBP1, LTBP2, LUM, LY6E, LY6K, LY96, LYPD1, LYPD6B, MAD1L1, MDK, MEIS3, MELTF, MEST, MET, MFAP2, MFGE8, MINPP1, MMP1, MMP10, MMP11, MMP12, MMP13, MMP14, MMP17, MMP19, MMP2, MMP28, MMP3, MMP7, MMP9, MTHFD2, MXRA5, NAGS, NELL2, NFE2L3, NICOL1, NID1, NID2, NMB, NPNT, NRG1, NRP1, NT5E, NTM, NUP155, NUP85, NXPE3, NXPH4, OLFM2, OLFML2A, OLFML2B, P3H1, P3H2, P3H3, P3H4, P4HA1, P4HA2, P4HA3, PAPLN, PARVB, PCOLCE, PCSK9, PDE7A, PDGFA, PDGFB, PDGFRB, PDIA4, PDIA5, PGF, PILRA, PILRB, PLA2G7, PLAC1, PLAU, PLAUR, PLBD2, PLOD1, PLOD2, PLOD3, PMEPA1, POFUT1, POGLUT2, POSTN, PPT1, PRNP, PROC, PRSS23, PTHLH, PTK7, PVR, PXDN, RCN1, RCN3, RNASE7, SCG5, SCPEP1, SELENOM, SEMA3C, SEMA4F, SERPINA1, SERPINE1, SERPINE2, SERPINH1, SEZ6L2, SFRP4, SLC15A3, SLC39A14, SLC39A4, SLC52A2, SPARC, SPON2, SPP1, ST6GALNAC2, STC1, STC2, SULF1, SULF2, TAPBP, TEDC1, TGFB1, TGFB3, TGFBI, THBS2, THY1, TINAGL1, TMEM44, TNC, TNFAIP6, TNFRSF12A, TNFRSF18, TNFRSF25, TNFRSF6B, TPST1, TREM1, TREM2, TRIO, TXNDC12, UCN2, VCAN, VEGFA, VEGFC, VKORC1, VOPP1, WDR90, WFDC5, WNT2, WNT7B, XYLT2

Column: JCSM-11-947-s009.xlsx-Table_S4-Unnamed_5
Genes (183): ADAM12, ADAMDEC1, ADGRF1, ADM2, AGA, AGR2, AK4, AMY1C, AOC1, APOC2, ARSL, B3GNT3, B3GNT6, B4GALNT4, BPIFA1, BPIFB1, C17orf58, CA9, CCL19, CCL20, CCL22, CD24, CD79A, CDC45, CDCP1, CDH1, CDKN2A, CEACAM5, CHIT1, CHRNA5, CILP2, CKMT1A, CKMT1B, COL10A1, COL11A1, COL1A1, COL3A1, COMP, CP, CPXM1, CST1, CST2, CTHRC1, CTSV, CXADR, CXCL10, CXCL13, CXCL14, CXCL17, CXCL9, CYP2J2, DDR1, DIO2, DNAH14, DSG2, EFNA4, EHF, EIF2AK1, ELAPOR1, ENTPD8, EPCAM, EPHA10, EPHB2, EPHX3, ERBB3, ERO1A, ESRP1, F12, FABP6, FCGBP, FCRLA, FDCSP, FGG, FGL1, FNDC1, FSTL4, FUCA1, GALNT6, GGH, GLB1L2, GOLM1, GREM1, HABP2, HAMP, HLA-DQB2, HS6ST2, IGFBP3, IGFL2, IGSF9, IL4I1, ILDR1, JCHAIN, KCNN4, LAMB3, LAMC2, LARGE2, LCN2, LGALS3BP, LGR4, LSR, LY6K, LYPD1, MANEAL, MDK, MET, MICOS10-NBL1, MMP1, MMP11, MMP12, MMP13, MMP7, MMP9, MRPL24, MSMB, MTX2, MUC13, MUC20, MUC3A, MUC5B, MXRA5, MZB1, NAXE, NECTIN1, NGEF, NME1, NME1-NME2, NMU, NT5E, P3H4, P4HB, PAEP, PCSK1N, PDGFRL, PDIA4, PDIA6, PFKP, PLA2G2D, PLAU, PON3, POSTN, PRDX4, PRSS16, PRSS22, PRSS8, PTPRF, QPCT, QPRT, RTN4RL2, SCG5, SDC1, SEMA4B, SEZ6L2, SFRP4, SLAMF7, SLC39A4, SLC52A2, SMIM31, SMPDL3B, SPINK1, SPINT1, SPINT2, SPP1, SULF1, TFF1, TFF3, TFPI2, THOC3, THY1, TMED2, TMED3, TMT1B, TPD52, TXNDC5, UGT8, VPREB3, VSIG1, VSTM2L, VWA1, VWA2, WFDC2, WFDC3, WNT3, WNT7B

Column: JCSM-11-947-s009.xlsx-Table_S4-Unnamed_6
Genes (233): A2ML1, ADAM12, ADAMDEC1, ADGRG1, ADM2, AK4, AKR1C1, ALDOA, AMTN, APOC2, ARTN, B3GALNT2, B3GNT3, B4GALNT1, B4GALNT4, B4GALT4, BMP7, BNC1, C17orf58, C17orf75, C5orf46, CA9, CCL20, CCL26, CD24, CD276, CD79A, CDC45, CDCP1, CDH1, CDHR1, CDKN2A, CEACAM5, CGREF1, CHEK2, CHRNA5, CILP2, CKMT1A, CKMT1B, CNTN1, CNTNAP2, COCH, COL10A1, COL11A1, COL1A1, COL3A1, COL4A6, COL7A1, CP, CPXM1, CREG2, CST1, CTHRC1, CTSV, CXADR, CXCL10, CXCL13, CXCL14, CXCL6, CXCL9, CYP2C18, CYP2S1, CYP4F11, DDIAS, DDR1, DEFB1, DIO2, DIPK2A, DKK1, DMRTA2, DNAH14, DNAJB11, DSG2, EDN2, EFNA4, EHF, EPCAM, EPHB2, ERO1A, ESRP1, F12, FABP6, FBN2, FDCSP, FGFBP1, FGFR2, FGFR3, FHOD3, FJX1, FNDC1, FOXRED2, FST, FSTL4, FXR1, FXYD3, GAL, GALNT6, GGH, GM2A, GOLM1, GOT2, GPD2, GPNMB, GPR15LG, GPX7, GREM1, GRHL3, HAMP, HS6ST1, HS6ST2, IGFBP2, IGFBP3, IGFL1, IGFL2, IGSF11, IGSF9, IL1RN, IL23A, IL4I1, ILDR1, KLK13, KLK6, KLK8, KREMEN2, LAMB3, LAMC2, LARGE2, LGR4, LOXL1, LSR, LY6K, LYPD1, LYPD6, LYPD6B, MAZ, MDK, MED20, MELTF, MET, MFAP2, MICOS10-NBL1, MMP1, MMP10, MMP11, MMP12, MMP13, MMP3, MMP7, MMP9, MRPL24, MRPL35, MSMB, MTHFD2, MTX2, MUC20, MXRA5, MZB1, NAXE, NCBP2AS2, NDUFB5, NECTIN1, NELL2, NGEF, NMB, NME1, NME1-NME2, NMU, NTS, NUP155, NXPH4, P3H4, P4HA1, PCCB, PDIA4, PDIA6, PFKP, PGAM5, PGF, PGLYRP3, PGLYRP4, PI3, PLA2G2D, PLAU, PLOD2, PNPLA4, POSTN, PRDX4, PRSS21, PTHLH, PTPRF, RCN2, RGMA, RNASE7, SBSN, SCG5, SDC1, SEMA4B, SERPINB2, SERPINE2, SEZ6L2, SFRP2, SLC2A5, SLC39A4, SLCO1A2, SPINK5, SPINT1, SPINT2, SPP1, ST6GALNAC2, STMP1, SULF1, SULF2, TFAM, THOC3, THY1, TLCD3A, TMED2, TMED3, TMEM38B, TNC, TNFRSF18, TPD52, TSKU, UCN2, UGT1A10, UGT8, ULBP3, VPREB3, WFDC5, WNT5A, WNT7B, XXYLT1, ZNF488

Column: JCSM-11-947-s009.xlsx-Table_S4-Unnamed_7
Genes (217): ACP5, ACP6, ADAM15, ADM2, AFP, AKR1C1, ALDOA, ALG1, APLN, APOA2, APOC2, APOE, ARSL, ATP6AP1, B3GNT3, B9D1, BCAM, BOLA1, BSG, C17orf58, C1QA, C1QTNF5, C1orf198, C1orf54, CALR, CANX, CCDC80, CCL15, CCL18, CCL20, CD24, CD3D, CDC45, CDH13, CDKN2A, CGREF1, CKLF, CLDN15, CLDN7, CLGN, CNPY2, COCH, COL15A1, COL1A1, COL1A2, COL4A1, COL4A2, COPS6, CPE, CPQ, CPVL, CRTAP, CTHRC1, CTSA, CTSC, CTSD, CTSH, CTSS, CUTA, CXCL10, CXCL9, DDOST, DHRS7, DIPK2B, DNAJB11, DNASE2, EFNA4, EHMT2, EMCN, ESM1, F5, FAT1, FBLN1, FBLN7, FKBP11, FKBP9, FOLR2, FOXRED2, FST, FUCA2, GABRD, GBA1, GDF15, GGH, GLA, GLB1, GLMP, GM2A, GNS, GOLM1, GPNMB, GRN, GSN, HEXA, HEXB, HLA-A, HLA-C, HLA-DPA1, HLA-DQA1, HLA-DQB1, HSPG2, HTATIP2, ICAM2, IFI27L2, IFI30, IGSF8, IL32, IL3RA, INHBB, ITIH2, LAMA3, LAMA4, LAMC1, LCN2, LGALS3BP, LMAN2, LOXL2, LOXL4, LRP11, LRPAP1, LY96, LYPD1, LYZ, MAN2B1, MANEAL, MAZ, MDK, MGP, MMP11, MMP14, MMP9, MPZL1, MRPL21, MRPL24, MRPL55, MUC13, NAXE, NCSTN, NDUFS8, NECAB3, NENF, NMB, NME1, NME1-NME2, NOTCH3, NPC2, OLFM2, OLFML2A, OLFML2B, ORMDL2, P3H4, P4HA2, PARVB, PDGFA, PDGFB, PDGFRB, PDIA3, PDIA6, PECAM1, PHB1, PIGT, PIK3IP1, PLAU, PLOD1, PLOD3, PPIB, PPIC, PPT1, PRAP1, PRKCSH, RAMP2, RASSF3, RBM3, RGCC, RNASE1, RNASET2, RPLP2, RPN2, SCPEP1, SECTM1, SELENOM, SEMA3F, SEMA3G, SERPIND1, SERPINH1, SERPINI1, SEZ6L2, SLC52A2, SOWAHA, SPARC, SPARCL1, SPINK1, SPON2, SPP1, SRP14, SSR2, STC1, TAGLN2, TEX264, TGFBI, THBS4, THOC3, THY1, TMED3, TMEM38B, TNFRSF12A, TOMM7, TOR3A, TPP1, TREM2, TRIM28, TRNP1, TXNDC12, UGT1A10, UQCC6, UXS1, VWF

Column: JCSM-11-947-s009.xlsx-Table_S4-Unnamed_8
Genes (405): ACAN, ACP3, ACP5, ACTL10, ADAM10, ADAM12, ADGRE5, ADGRG1, ADGRG5, ADM2, AGR2, AGR3, AGRN, AGT, ALG1, ALKAL1, ANOS1, AOAH, AOC1, APLN, APOC1, APOC2, ARSL, AXIN2, AZGP1, B3GNT3, B3GNT8, B4GALNT3, BACE2, BGN, BMP4, BMP7, C1GALT1, C2, C4BPA, C4BPB, CA9, CALR, CCL15, CCL18, CCL20, CCL24, CCL3, CCL3L3, CCL4, CCL4L2, CCL5, CD164, CD2, CD24, CD276, CD3D, CD44, CD5, CD55, CD68, CD8B, CDC45, CDCP1, CDH1, CDH11, CDH17, CDHR1, CDKN2A, CEACAM5, CEL, CEMIP, CFAP68, CFB, CGREF1, CHEK2, CHI3L1, CHID1, CHPF, CHRNA5, CIAO2A, CKLF, CKMT1A, CKMT1B, CLDN7, CMPK1, CNPY2, CNPY3, CNTNAP2, COL10A1, COL11A1, COMP, CPXM1, CPZ, CST1, CST2, CTHRC1, CTSC, CTSE, CTSH, CTSS, CTSV, CXADR, CXCL1, CXCL10, CXCL11, CXCL13, CXCL14, CXCL2, CXCL3, CXCL5, CXCL8, CXCL9, CYP2B6, CYP2J2, CYP2S1, CYP2W1, CYP4F11, CYP4F2, DDIAS, DDOST, DDR1, DEFA5, DEFA6, DIO2, DMBT1, DNAH14, DNAJB11, DPEP1, DSG2, E2F5, EDEM2, EFNA1, EFNA2, EFNA4, EGFL6, EHF, EIF2AK1, ELAPOR1, EMC10, EPCAM, EPHB2, EPHB4, EPS8L1, ERBB3, ERLIN1, ERN2, ERO1A, ERP27, ESM1, ESRP1, F12, F2R, FABP6, FAP, FCGR3A, FGFBP1, FGFR3, FGFR4, FGFRL1, FKBP11, FUCA1, FUCA2, FXN, FXYD3, GAL3ST2, GALNT6, GDF15, GGH, GGT1, GLA, GLB1, GLCE, GOLM1, GPD2, GPR15LG, GRHL3, GTPBP10, GZMA, GZMB, HLA-A, HLA-DQA1, HPSE, HS6ST2, HSPA5, HTATIP2, HYOU1, IFI30, IFNLR1, IGFBP2, IGFL2, IGSF9, IHH, IL17D, IL17RE, IL1RN, IL20RA, IL23A, IL2RB, IL32, IL4I1, IL7, ILDR1, INHBA, ITGBL1, KAZALD1, KCNN4, KISS1, KLK1, KLK10, KLK11, KLK12, KLK6, KLK8, LAMA3, LAMB3, LAMC2, LAMP3, LARGE2, LCN2, LDLR, LEFTY1, LFNG, LGALS3BP, LIF, LIPG, LIPH, LMAN2, LRG1, LRP11, LRP4, LSR, LUM, LY6E, LY6G6D, LYPD6B, LYZ, MAGT1, MANEAL, MANF, MANSC1, MDK, MELTF, MEST, MET, MFAP2, MGAT4B, MGST2, MICOS10-NBL1, MLEC, MLXIPL, MMP1, MMP10, MMP11, MMP12, MMP3, MMP7, MMP9, MRPS28, MSLN, MT1G, MTHFD2, MUC13, MUC20, MUC3A, MUC5B, MXRA5, MYDGF, NECTIN1, NFE2L3, NGEF, NICOL1, NKG7, NME1, NME1-NME2, NMU, NOTUM, NT5C3A, NUDT19, NUP155, OCLN, OLFM4, ORMDL2, P4HA1, P4HB, PCCB, PCDH1, PCSK9, PDF, PDIA3, PDIA4, PDIA6, PDZD8, PF4, PGAM5, PHB1, PI3, PIGT, PIK3AP1, PLA2G12B, PLA2G7, PLAU, PLAUR, PLBD1, PLOD3, PMEPA1, PNP, PNPLA4, PODNL1, POFUT1, PPIB, PPP1CA, PRAC2, PRAP1, PRDX4, PRLR, PROM1, PRRG2, PRSS16, PRSS22, PRSS3, PRSS8, PTK7, PTPRO, PVR, QPRT, RBP4, RCN1, REG1A, REG3A, REG4, REPS2, RNASET2, RPN2, SAA2, SDC1, SELENOF, SEMA4G, SEMA5A, SERPINA1, SERPINE2, SEZ6L2, SFRP4, SFTA2, SHH, SIAE, SIGMAR1, SLC39A4, SLC39A5, SLC3A1, SLC52A2, SLC5A6, SLPI, SMIM31, SMPDL3B, SNTB1, SOWAHA, SPARC, SPINK1, SPINK4, SPINT1, SPINT2, SPP1, SPRING1, SRPX2, ST6GAL1, STC2, SUSD1, SYAP1, TAGLN2, TBL2, TCN1, TEDC1, TFAM, TFF1, TFF2, TFF3, TGFBI, THBS2, THOC3, THY1, TIMP1, TLCD3A, TMED2, TMED3, TMEM38B, TMEM52, TMT1B, TNFRSF11A, TNFRSF11B, TNFRSF12A, TNFRSF6B, TNFSF11, TPD52, TRABD2A, TREM1, TREM2, TRIM24, TSPAN3, TXNDC12, TXNDC5, UBAC2, UGT8, ULBP3, UTP4, VOPP1, VWA2, WNT2, ZG16B, ZNF511

Column: JCSM-11-947-s009.xlsx-Table_S4-Unnamed_9
Genes (410): ACAN, ACP5, ACTL10, ADAM10, ADAM12, ADGRE5, ADGRG1, ADGRG5, ADM2, AGR2, AGR3, AGRN, AGT, ALG1, ALKAL1, ANOS1, AOAH, AOC1, APCDD1, APLN, APOC1, APOC2, ARSL, AXIN2, AZGP1, B3GNT3, B3GNT8, B4GALNT3, B4GALT5, BACE2, BGN, BMP4, BMP7, C1GALT1, C2, C4BPA, C4BPB, CA9, CALR, CANX, CCL15, CCL18, CCL20, CCL22, CCL24, CCL3, CCL4, CCL4L2, CD164, CD2, CD24, CD3D, CD44, CD5, CD55, CD68, CD8B, CDC45, CDCP1, CDH1, CDH11, CDH17, CDHR1, CDHR5, CDKN2A, CEACAM5, CEL, CEMIP, CFAP68, CFB, CGREF1, CHEK2, CHI3L1, CHID1, CHPF, CHRNA5, CIAO2A, CKLF, CKMT1A, CKMT1B, CLDN7, CMPK1, CNPY2, CNPY3, COL10A1, COL11A1, COMP, CPXM1, CPZ, CST1, CST2, CTHRC1, CTSC, CTSE, CTSH, CTSS, CTSV, CXADR, CXCL1, CXCL10, CXCL11, CXCL13, CXCL14, CXCL2, CXCL3, CXCL5, CXCL8, CXCL9, CYP2B6, CYP2C18, CYP2J2, CYP2S1, CYP2W1, CYP4F11, CYP4F2, DDIAS, DDOST, DDR1, DEFA5, DEFA6, DIO2, DMBT1, DNAH14, DNAJB11, DPEP1, DSG2, E2F5, EDEM2, EFNA1, EFNA2, EFNA4, EGFL6, EHF, EIF2AK1, ELAPOR1, EMC10, EPCAM, EPDR1, EPHB2, EPHB4, EPS8L1, ERBB3, ERLIN1, ERN2, ERO1A, ERP27, ESM1, ESRP1, F12, F2R, FABP6, FCGR3A, FGFR3, FGFR4, FGFRL1, FKBP11, FKBP9, FUCA1, FUCA2, FXYD3, GAL3ST2, GALNT6, GDF15, GGH, GGT1, GLA, GLB1, GLCE, GOLM1, GPD2, GPR15LG, GRHL3, GTPBP10, GZMA, GZMB, HEXB, HHLA2, HLA-A, HLA-DQA1, HPSE, HS2ST1, HSPA5, HTATIP2, HYOU1, IFI30, IFNLR1, IGFBP2, IGSF9, IHH, IL17D, IL17RE, IL1RN, IL20RA, IL23A, IL2RB, IL32, IL4I1, IL7, ILDR1, INHBA, ITGBL1, KAZALD1, KCNN4, KLK1, KLK10, KLK12, KLK6, KLK8, LAMA3, LAMB3, LAMC2, LAMP3, LARGE2, LCN15, LCN2, LDLR, LEFTY1, LFNG, LGALS3BP, LIF, LIPG, LIPH, LMAN2, LRG1, LRP11, LRP4, LSR, LUM, LY6E, LY6G6D, LYPD6B, LYZ, MAGT1, MANEAL, MANF, MANSC1, MDK, MELTF, MEST, MET, MFAP2, MGAT4B, MGST2, MICOS10-NBL1, MLEC, MLXIPL, MMP1, MMP10, MMP11, MMP12, MMP3, MMP7, MMP9, MPZL1, MRPS28, MSLN, MT1G, MTHFD2, MUC13, MUC20, MUC3A, MXRA5, MYDGF, NECTIN1, NFE2L3, NGEF, NME1, NME1-NME2, NMU, NOTUM, NT5C3A, NUDT19, NUP155, OCLN, OLFM4, ORMDL2, OXNAD1, P4HA1, P4HB, PCDH1, PCSK9, PDF, PDIA3, PDIA4, PDIA6, PDZD8, PF4, PGAM5, PHB1, PI3, PIGT, PIK3AP1, PLA2G10, PLA2G12B, PLA2G7, PLAU, PLAUR, PLBD1, PLOD3, PMEPA1, PNP, PNPLA4, POFUT1, PPBP, PPIB, PPP1CA, PRAC2, PRAP1, PRDX4, PRLR, PROM1, PRRG2, PRSS16, PRSS22, PRSS3, PRSS33, PRSS8, PTK7, PTPRD, PTPRO, PVR, QPRT, RBM3, RBP4, RCN1, REG1A, REG3A, REG4, REPS2, RIDA, RNASET2, RPLP2, RPN2, SAA2, SDC1, SELENOF, SEMA4G, SEMA5A, SERPINA1, SERPINE2, SEZ6L2, SFRP4, SFTA2, SHH, SIAE, SIGMAR1, SLC39A10, SLC39A4, SLC39A5, SLC3A1, SLC52A2, SLC5A6, SLPI, SMIM31, SMOC1, SMPDL3B, SNTB1, SOWAHA, SPARC, SPINK1, SPINK4, SPINT1, SPINT2, SPP1, SPRING1, SRPX2, ST6GAL1, STC2, SULF2, SUSD1, SYAP1, TAGLN2, TBL2, TCN1, TFAM, TFF1, TFF2, TFF3, TGFBI, THOC3, TIMP1, TLCD3A, TMED2, TMED3, TMEM38B, TMEM52, TMT1B, TNFRSF11A, TNFRSF11B, TNFRSF12A, TNFRSF6B, TNFSF11, TPD52, TRABD2A, TREM1, TREM2, TRIM24, TSPAN3, TXNDC12, TXNDC5, UBAC2, UGT2B7, UGT8, ULBP3, VOPP1, VWA2, WNT11, WNT2, WNT5A, ZG16B

Column: JCSM-11-947-s009.xlsx-Table_S4-Unnamed_10
Genes (327): ABCG1, ABHD15, ACACB, ACP5, ACP6, ACSF2, ACYP2, ADA2, ADAM28, ADAM8, ADGRA3, ADGRE5, ADGRG1, ADGRG5, ADPGK, AEBP1, AGTPBP1, AKAP10, AMY2B, ANGPT2, ANKDD1A, AOAH, APLP2, APOC2, ARB2A, ARHGAP45, ARMC5, ARSB, ASPN, ATAT1, AZU1, B2M, B3GALNT1, B3GALT4, B4GALT6, BMAL1, BOLA1, BST1, BTN3A1, BTN3A2, BTN3A3, C1QTNF3, C1QTNF4, C1RL, C22orf15, C5, CABLES1, CACNA2D4, CARNS1, CATSPERG, CCDC149, CCL28, CCL3, CCL4, CCL5, CCNL1, CD160, CD2, CD300LF, CD4, CD44, CD48, CD6, CD7, CD79A, CD8A, CD99, CDKN2A, CFP, CHST11, CHST13, CHST7, CHSY1, CLEC11A, CLU, CNPY3, COLQ, CORT, CP, CPA3, CPVL, CPXM1, CSF1R, CSF2RA, CSGALNACT1, CST7, CTSA, CTSG, CTSO, CTSW, CUBN, CYP20A1, CYTL1, DDX17, DHRS7, DHRSX, DLG4, DNASE1, DPEP2, DSE, DUOX1, ECM2, EDEM2, ELANE, EMC10, EMID1, EMILIN2, EOGT, EPDR1, ERAP2, ERLIN1, ERP27, FAM107B, FAS, FBN2, FCGR3A, FCGRT, FCMR, FCN1, FCRL1, FGFBP2, FGFR1, FHL1, FKBP11, FMO5, FOCAD, FSTL3, GALNS, GALNT6, GBA1, GCNT7, GHRL, GLIPR1, GNLY, GOLM1, GPX7, GZMA, GZMK, H6PD, HGF, HIPK1, HLA-A, HLA-C, HLA-DOA, HLA-DPA1, HLA-DQA1, HLA-DQB1, HS6ST1, HYAL3, ICAM2, IDNK, IDS, IGFBP2, IGFBP7, IGFLR1, IL11RA, IL12RB1, IL17RA, IL1RAP, IL32, IL3RA, IL4R, IL6R, IL7R, INSL3, INTS3, IRAK3, ITGA4, ITGA9, ITGAL, ITGB2, ITGB7, ITIH4, JAML, JCHAIN, KANTR, KRABD2, LAT2, LFNG, LIPA, LOXL3, LPO, LRCH3, LST1, LYZ, MAN2B1, MAN2B2, MANBA, MASP2, MAU2, MBD6, MCF2L, MEGF6, MEI1, MEST, MFNG, MGA, MGAT4A, MIER1, MLXIP, MMP2, MMP25, MMRN1, MPIG6B, MPO, MSRA, MSRB3, MST1, MYG1, MZB1, N4BP2L2, NAAA, NCSTN, NECTIN1, NID1, NKG7, NLGN3, NMB, NOG, NOMO3, NRXN2, NTN1, NTNG2, NUCB2, NXPE3, OCLN, OGN, OLFML2B, OMD, OMG, ORAI1, OSCAR, OSM, PAM, PARP15, PATL2, PDE7A, PDGFC, PECAM1, PIK3AP1, PILRA, PLAC9, PLGLB1, POGLUT1, PRR4, PRRT4, PRSS57, PRTN3, PTGS2, PTPRCAP, PTPRE, PTX3, QTMAN, RAB9B, RCN1, RDH5, REPS2, RETN, RGCC, RGL4, RNASE2, RNASE3, RNF220, RNLS, SARAF, SARM1, SATB1, SCARF1, SEMA4A, SEMA4D, SEMA6A, SERPINA1, SERPIND1, SERPINF2, SERPING1, SIRPB1, SLC2A5, SLC3A1, SLC4A5, SLC51A, SLTM, SMARCA2, SMG6, SMPDL3B, SNED1, SNTB1, SPATA20, SPINK2, SPINT2, SPOCK2, SRGN, ST3GAL1, ST6GALNAC2, ST8SIA4, SULF2, SUMF1, TAPBP, TAPBPL, TCN2, TCTN1, TIE1, TIMP2, TINF2, TLR1, TM7SF3, TNFRSF14, TNFRSF1A, TNFRSF25, TNFSF12-TNFSF13, TOGARAM1, TPP1, TPSAB1, TPSB2, TREM1, TRIO, TSHR, TXNDC15, USP11, VASH1, VSTM1, VWCE, WDR81, XCL2, XYLT1, ZNF433, ZNF438, ZNF570

Column: JCSM-11-947-s009.xlsx-Table_S4-Unnamed_11
Genes (210): ACP5, ADAM12, ADAM8, ADAMDEC1, ADGRB2, ADM2, AGR2, AGR3, ALG1, ANOS1, APOC1, APOC2, ARSG, ARTN, ASPN, ATP6AP1, B3GALNT1, B4GALNT3, B4GALNT4, BGN, BPIFB1, C4A, C4B, CALR, CCL11, CCL3L3, CCL4L2, CCL5, CCN4, CD2, CD24, CD3D, CD48, CD86, CDC45, CDCP1, CDH1, CDH11, CDKN2A, CEACAM5, CFB, CHPF, CILP2, CKMT1A, CKMT1B, CLDN7, CLGN, CLPSL1, CLPSL2, CNTNAP2, COL10A1, COL11A1, COL1A1, COL1A2, COL3A1, COL5A1, COL5A2, COL8A1, COMP, CST1, CST2, CST6, CTHRC1, CTSD, CXCL10, CXCL11, CXCL13, CXCL9, DDIAS, DIO2, DNAH14, DNASE2, E2F5, EDN2, EFNA4, EIF2AK1, ELAPOR1, EPCAM, ERBB3, ERP27, ESM1, ESRP1, F12, F2R, F7, FAP, FCGR3A, FGFR3, FN1, FNDC1, FOXRED2, FXYD3, GABRD, GALNT6, GBA1, GGH, GOLM1, GREM1, GRP, GZMA, GZMK, HAMP, HLA-DQA1, HLA-DQB2, IBSP, IFI30, IGFL2, IGSF9, IL1RN, IL4I1, ILDR1, INHBA, ITGAL, ITGB2, KLK4, LAMP3, LIPH, LMAN2, LOXL1, LRG1, LSR, LST1, LUM, LY86, LYPD6B, LYZ, MANEAL, MATN3, MAZ, MDK, METRN, MFAP2, MICOS10-NBL1, MMP1, MMP11, MMP13, MMP9, MRPL24, MSMB, MUC1, MUC5B, MXRA5, MZB1, NAXE, NELL2, NME1, NME1-NME2, NPNT, NTM, NUCB2, OCLN, P3H4, P4HA3, P4HB, PCCB, PDIA3, PDIA4, PGAM5, PLAU, PLAUR, POSTN, PPP1CA, PPT1, PRLR, PRRT3, PRSS8, PTK7, QPRT, RAB26, REPS2, RET, RNASET2, RPN2, SDC1, SERPINA1, SERPINA11, SERPINA3, SEZ6L2, SLC39A4, SLC52A2, SMPDL3B, SPARC, SPINT1, SPINT2, SPP1, SSR2, ST6GALNAC2, STMND1, SULF1, SYAP1, TFF1, TFF3, THOC3, THSD4, THY1, TIMP1, TMED2, TMED3, TNFAIP6, TNFRSF12A, TNFRSF18, TOR3A, TPD52, TREM2, VCAN, VOPP1, VWA2, WNT2, WNT7B, ZG16B

Column: JCSM-11-947-s009.xlsx-Table_S4-Unnamed_12
Genes (112): ADAM10, ADM2, AGA, AGR2, AGR3, APLP2, APOC1, APOE, APOF, ATP6AP1, BCAM, BPIFB2, BTD, C2, CALR, CANX, CCL18, CD24, CDH1, CGREF1, CHIT1, CLDN7, CLGN, CNTNAP2, COL10A1, COL9A2, COMP, CRISP3, CST2, CXCL10, CXCL11, CXCL14, CXCL9, CYP2J2, DHRS7, DNASE2B, DSG2, EIF2AK1, ELAPOR1, ENTPD5, EPCAM, EPHA10, ERP29, F5, FOXRED2, FUCA1, GABRG3, GAL, GDF15, GGT1, GOLM1, HSPA5, ILDR1, KLK12, KLK15, KLK3, KLK4, LFNG, LRP11, LSR, LUZP2, LYZ, MANEAL, MAZ, MGST2, MICOS10-NBL1, MMP10, MMP7, MMP9, NAAA, NME1, NME1-NME2, NPY, NUCB2, NXPH4, OCLN, P4HB, PCCB, PDIA3, PDIA4, PDIA5, PDIA6, PLA1A, PLA2G12A, PLA2G2A, PLA2G7, PMEPA1, PPIB, PRAC2, PRDX4, PRSS8, RDH11, REPS2, RPN2, SEL1L, SERPINA11, SEZ6L2, SFTPA2, SIL1, SLIT1, SMIM31, SMPDL3B, SPINT2, SPOCK1, SPON2, TFF3, THBS4, TMED2, TMED3, TMEM87A, TPD52, VSTM2L
